Paper: PMC11194357
Source: Rummagene, which extracts columns of genes from supplementary tables. Genes are given as human symbols even where the study used another organism, and not in the table's order.

Column: fcimb-14-1370414.nxml-Table_1-Target_protein_s
Genes (13): BMP4 FOXO3 AQP11 MCL1 SLC40A1 SERTAD2 SOCS2 FRMD6 OBSL1 DUSP6 NFATC1 STING1 EGR1
